Source: Rummagene, which extracts columns of genes from supplementary tables. Genes are given as human symbols even where the study used another organism, and not in the table's order.

Genes (7): C2 C4A C9 C6 C5 C3 C7
Column: 41598_2024_Article_77426.nxml-Table_2-Sample; 41598_2024_77426_MOESM2_ESM.xlsx-S6-Supplementary_Material_B_Table_S6_Results_of_SANS_measurements_of_samples_of_Fabric_C_previously_analysed_by_µ-CT_and_NT

Paper: PMC11522291
